Source: Rummagene, which extracts columns of genes from supplementary tables. Genes are given as human symbols even where the study used another organism, and not in the table's order.

Genes (5): FFAR4, GPR119, GPR18, GPR32, LGR6
Column: fphys-12-646491.nxml--Putative_receptors
Caption: derived from ω-3 PUFA are mediated by G protein-coupled receptors (GPCRs) or nuclear receptors (**Table 1**)  The receptors of ω-3 PUFA-derived bioactive lipidsGPCRALXGPR32GPR18LGR6GPR120BLT-1ERV-1GPR119

Paper: PMC8185290
